Paper: PMC7424792
Source: Rummagene, which extracts columns of genes from supplementary tables. Genes are given as human symbols even where the study used another organism, and not in the table's order.

Column: main.nxml--Gene
Caption: significantly associated with the presence of NPM1 mutation (%: 39.1 vs 20.2; p-value: 0.009; **Table 2**)  Molecular characteristics of patients with AML in the TCGA data set with available information on TFB1M, TFB2M, TFAM and POLRMT expression (Z ≥ 1). P-values calculated using Fisher's Exact testFLT3TP53DNMT3ACEBPANRASTET2IDH1IDH2RUNX1NPM1WT1mtDNA ETC
Genes (11): CEBPA, DNMT3A, FLT3, IDH1, IDH2, NPM1, NRAS, RUNX1, TET2, TP53, WT1
